Paper: PMC7735755
Source: Rummagene, which extracts columns of genes from supplementary tables. Genes are given as human symbols even where the study used another organism, and not in the table's order.

Column: elife-63266.nxml--Gene_symbol
Caption: Complement to **Table 1**  High-probability direct p63 target genes.Genes identified as significantly up- or down-regulated in at least the half of all datasets (|p63 Expression Score| ≥ 8) that are linked to p63-binding sites supported by at least half of all datasets (≥10) through binding within 5 kb from their TSS or through double-elite enhancer-gene associations (Fishilevich et al., 2017). Using these thresholds we identified 138 and 42 high-probability candidates as directly up- and down-regulated by p63, respectively. Gene names marked in bold are also up- or down-regulated across SCCs (Cancer Genome Atlas Research Network et al., 2018)FSCN1GINS3GM2AHMGA2HSPA4LJAG1KCTD12KIAA0930KIF14KIRREL1LIG1LPAR3LRRFIP2MALT1MAST4MCM3MMP14MMRN2NOM1NRCAMNRG1OAS3PPFIBP1PROCRQSOX2RAD51CRASSF6RFX7SH3PXD2ASLC1A5SLC2A9SLC37A2SMAD5SPATS2SSRP1TGFB1TMEM237TOMM34TRIM7TRIP13TSPAN5TSR1TYMSUCK2UTP4YAP1YES1ZFP36L2APH1BBIRC3C9orf3CHST3CPQDUSP8EPCAMERBB2FBN1ITFG1LLGL2NCSTNOPN3PBX1PDXKPLAC8S100A4SPOCK1TNS3ARL6IP5COBLCUEDC1GSNPDGFCPGPEP1PLXNB2PXDNRALGPS1ROR1SLC16A5TM4SF1ALDH3B1CYP1B1HHATMEGF8PTGESPTTG1IPRPS27LSECTM1SLC22A5TNFSF15SRD5A3
Genes (90): ABTB3 AK4 ARHGAP23 ARHGAP25 ARHGDIB ASCC3 AURKB BRCA1 BTBD10 CARD10 CCNK CCT4 CD44 CDC42SE1 CDCA4 CDCA7 CHAF1A COL17A1 CRKL CSTA CYP27B1 DRAP1 DUSP11 DUSP6 DUSP7 EHD4 ERCC6L ESRP1 FABP5 FANCI FAT2 FERMT1 FEZ1 FGFBP1 FLOT2 FOSL1 FRMD4B GNA15 GPX2 GSDME GSTP1 HAS3 HRAS IFI16 IL1B IL4R ILRUN INPP1 IRF6 ITGA6 KIZ KREMEN1 LAD1 LDLR MAPK6 MAPKBP1 MREG MYO10 MYO19 MYO5A NCAPH2 NDE1 NDST1 NECTIN1 NIPAL4 ORC1 PA2G4 PAK1 PPIF PPP4R4 PTHLH PTTG1 RAB38 RAPGEF5 RGS20 RNASE7 RRP12 S100A2 SDC1 SERPINB13 SFN SMTN SNCA STK17A STX6 TCOF1 TMEM40 VSNL1 WDFY2 XDH

Column: elife-63266.nxml--Gene_symbol_1
Genes (90): ALDH3B1 AOPEP APH1B ARL6IP5 BIRC3 CHST3 COBL CPQ CUEDC1 CYP1B1 DUSP8 EPCAM ERBB2 FBN1 FSCN1 GINS3 GM2A GSN HHAT HMGA2 HSPA4L ITFG1 JAG1 KCTD12 KIAA0930 KIF14 KIRREL1 LIG1 LLGL2 LPAR3 LRRFIP2 MALT1 MAST4 MCM3 MEGF8 MMP14 MMRN2 NCSTN NOM1 NRCAM NRG1 OAS3 OPN3 PBX1 PDGFC PDXK PGPEP1 PLAC8 PLXNB2 PPFIBP1 PROCR PTGES PTTG1IP PXDN QSOX2 RAD51C RALGPS1 RASSF6 RFX7 ROR1 RPS27L S100A4 SECTM1 SH3PXD2A SLC16A5 SLC1A5 SLC22A5 SLC2A9 SLC37A2 SMAD5 SPATS2 SPOCK1 SRD5A3 SSRP1 TGFB1 TM4SF1 TMEM237 TNFSF15 TNS3 TOMM34 TRIM7 TRIP13 TSPAN5 TSR1 TYMS UCK2 UTP4 YAP1 YES1 ZFP36L2
